Source: Rummagene, which extracts columns of genes from supplementary tables. Genes are given as human symbols even where the study used another organism, and not in the table's order.

Genes (681): UBXN1, NUDT5, YRDC, RSL1D1, EIF4B, HSP90B1, CSTF2, ILF3, DBN1, RAVER1, ELAC2, YARS2, PFAS, TACC3, NOP56, GALNT2, XRCC1, XRCC5, ANXA5, HSPD1, MRPL38, HMGB1, WARS1, GTPBP4, MACROH2A1, FTSJ3, TRIM28, SRSF1, NUP214, TUBA1B, FAM50A, MRPL46, RRS1, CNP, FMR1, RPL18A, RPS21, MCM7, NDRG1, LTV1, PPP2R1A, H3C1, HMGCS1, PPIL4, HSPA6, ANXA11, LDHA, MEA1, MFAP1, PGK1, SARNP, PDLIM1, SRP19, CLTA, RPS9, TUBA1C, CHERP, GCN1, RAB11FIP1, TMED10, SAMHD1, H2BC3, DIAPH1, LASP1, PPP1R12A, RPS15, MTHFD1, AK2, ADRM1, KPNA2, NUP153, RPL35, HMGN2, LARP7, CORO1B, DYNC1I2, NUDT21, EIF3D, CDV3, FKBP4, CFL1, PRDX2, JPT1, CDC5L, LRRC47, BTF3L4, SNW1, COX5B, TRMT1, NUP93, KPNA6, NDUFS6, AFDN, EEF1G, CD2AP, PIN4, SCRN1, ATP5MF, CPSF6, SLC25A3, UBXN4, PRMT1, MCM2, CAPZA2, SLC25A1, ATP6V1E1, RRP12, COX6A1, CFL2, NAP1L1, PSMD2, EEF1A1, HP1BP3, PRPS1, SART3, HAGH, ZNF326, DDX42, FEN1, CDK1, SLC25A6, MAT2A, PSMC1, CALR, PSMA1, PWP1, ATP2A2, PDHB, ALDH4A1, HLA-C, CKAP4, UBQLN4, CCT6A, SUCLG1, PCCA, FAM133B, RPL15, C1QBP, MRM2, KGD4, H2AC6, PFN1, RBMX, ACLY, PPP1R14C, OAS1, PPP1R10, DNAJC7, APRT, ATP5ME, GSK3A, HYOU1, SH3GL1, CHID1, SNRNP70, HMGB2, CKAP5, AIP, KTN1, SF3B2, HSD17B10, SNRNP200, HSPE1, GMPS, LBR, IRS4, ZNF706, YARS1, EEF1E1, RPS23, PRPF6, PNPO, ARPC4, ATXN2L, RPL6, TBCA, HSPA9, TBCB, ZRANB2, HSPA4, GDI2, RBBP7, PDCD5, SAE1, HSP90AA1, RBBP4, EXOSC6, LIMD2, MRPS26, SUMO2, ARGLU1, UBA1, SLC1A5, EIF3A, CDC37, ZC3HAV1, PDAP1, GRPEL1, UBA2, CCDC50, APOL2, DSG2, C9orf78, CYB5R3, EBNA1BP2, CBX3, TIMM8B, MDH2, TES, TECR, SUMF2, NOSIP, HSP90AB1, CTNND1, ENAH, GANAB, PPM1G, KPNB1, TPM4, PLS3, RPL7, HSPA4L, CEP170, UQCRFS1, TPI1, MYBBP1A, H2BC9, PLK1, PFDN1, VDAC1, SPAG9, TUBB, PABPC1, FXR2, RPS27, CDK2, PPA1, CIRBP, SNRPA1, UBA52, TIMM50, CDC42, TRA2A, SEC22B, PYM1, HSPA5, ANLN, ILKAP, MAPRE1, SNU13, ACAT1, EIF3C, ITGB1, EIF5A, NUCKS1, HSPA8, FARSA, NUP98, KIF2A, EIF3B, TMA16, DPYSL5, ESYT1, CHTOP, COLGALT1, ZMAT2, ZC3H4, RPL8, RPS12, EIF4G3, RPS26, P4HB, HNRNPC, MRPL14, RPL35A, RAB5C, UCHL1, TXLNG, PCNP, SF3A1, COASY, NOP58, CAST, EIF3I, ANXA1, EPB41L2, CTTN, CHCHD2, ATP5IF1, VAPA, SEC61B, ETFA, HNRNPF, MAP7, HINT1, COX4I1, XRCC6, USP5, U2AF1, ATXN2, SRSF6, MCM6, BASP1, ACAT2, HCFC1, GSK3B, GART, API5, COX6B1, H2AC11, NPM1, CPNE1, TARDBP, UBAP2L, RPL36, MSH6, TRMT112, IMPDH2, NDUFS1, TPM3, RBM17, STOML2, COX5A, PTMS, SEC16A, NASP, TWF1, ACTA1, ALDH18A1, SRSF9, VARS1, HNRNPAB, KHDRBS1, RPL19, CSNK2A1, RPS27L, ATP6V1G1, CIAPIN1, SPC24, RAB1A, CCDC124, RPL5, XRN2, PPP1R14B, EEF1B2, ACO2, TRIR, PSME3, CCT4, VCP, SRRM1, TALDO1, TMSB4X, ARHGDIA, YWHAH, RPL24, PDIA6, SHMT2, YWHAE, ETFB, U2SURP, AKT1S1, CAPZA1, H2AZ2, NUDC, PCBP2, RTCB, RPL28, MATR3, PRMT5, SMN1, RPN1, CHMP4B, GADD45GIP1, NOP2, CUL4B, MPST, YBX3, EIF4G1, NUCLEOLIN, RPS8, SLIRP, SF3A3, RPL18, KHSRP, EDF1, MSN, APEX1, PEBP1, EIF3G, PAICS, MKI67, RPS10, NHP2, KARS1, GDI1, PRKDC, RPL13, AHCY, SSBP1, PAK2, RAN, GSTP1, G3BP1, RBM3, RBM28, EEF1A2, CCT3, SERPINH1, SF3B1, RPL27, MRPL45, TMSB10, YWHAQ, RCN1, CCNB1, CCT5, TOMM34, APMAP, HUWE1, EIF4G2, PGM1, EEF1D, C1orf35, DHX30, SPTAN1, RPL4, RUVBL1, SF3B3, SRSF7, PNPT1, VIM, PPP1CA, STIP1, GCLC, ATP5F1D, HNRNPR, CALD1, HDLBP, COPE, RPL7A, SNAP23, IGF2BP1, LRRC59, ACTB, TKT, SRSF5, IMMT, RPL34, RACK1, G3BP2, AIFM1, LUC7L, TLN1, GRN, MXRA7, PCLAF, SMNDC1, RPL14, FUBP1, TCP1, ACTN4, ATP5PD, TOR1AIP1, PA2G4, SRSF2, DDX39B, EIF4H, DDX56, ATP1A1, RPL36AL, EWSR1, SUPT6H, RANGAP1, HNRNPA0, PRRC2A, ATP5F1B, RPL10A, BRIX1, SARS2, CLTC, RPL13A, CTNNA1, FECH, NOP53, USP10, RPL39, H1-4, DHX15, FKBP5, GATD3, BAG2, SLC25A5, CWC15, MAP2K4, TRA2B, AKR7A2, PPP1R7, DHX9, VAMP3, NEDD8, EIF2AK2, NCBP1, ARID1B, SREK1IP1, DKC1, CACYBP, LMNA, C11orf98, LMNB1, EZR, NELFE, PGAM1, PFKL, RUVBL2, ENO2, SDHB, PRP4K, SNRPC, PRDX6, HSPH1, EPB41, PRPF19, ELOB, CAP1, PIN1, LETM1, BOLA2, HNRNPUL1, TUBB8, MAP4, HNRNPA1, MRTO4, GNB1L, SRSF11, PRPSAP2, TJP2, MRE11, RHOA, CAVIN1, PAWR, RSRC2, IRGQ, CNN3, TUBB4B, CKMT1A, SSB, PRDX3, SRSF10, DCTN2, PHGDH, STRAP, NAP1L4, PDHA1, ATP5PF, NDUFA2, PTMA, MAPK3, SNAP29, BYSL, NSFL1C, DDX19B, RBM4, ENSA, YBX1, DYNC1H1, TUBB2A, PRDX5, FRMD4A, POLR1C, PALLD, NUMA1, CALU, ACIN1, EIF4A1, PSMD11, OLA1, RPLP1, ADAR, CCT2, EIF5, CLTB, POLDIP3, ACAA2, COX6C, GPI, PSMD4, PRRC2C, SND1, MCM4, MRPL40, BTF3, DYNLRB1, GSPT1, CHCHD3, RANBP1, LARP1, CSNK2A2, RPLP0, GLUD1, CCT8, PABPC4, PRKCSH, ILF2, CSDE1, MDC1, NUFIP2, VDAC2, HIGD1A, GLUL, EIF4A3, PPP2R5D, PFDN2, ABCF1, KIAA1143, PAFAH1B3, RRP15, ADSS2, SOD1, CCT7, STMN1, SRSF4, LSR, ACAA1, DDX46, TPT1, MRPL12, LDHB, RPL26, DYNC1LI2, RRP9, VAMP8, ATAD3A, RANBP3, YWHAZ, CCS, ARL6IP4, EEF2, PFKP, MYL12B, MAP4K4, NME2, PGAM5, CSNK2B, DDX21, SNIP1, SNRPE, MRPL11, PDIA4, RP9, PPIL1, CAND1, SPTBN1, H3-7, IDH3B, TTN, CKB, PDLIM7, IK, RBM10, SRRM2, SUMO1, FN3KRP, ZYX, CLINT1, CBR1, MARCKSL1, GNL1, SDHA, MAGED2, H1-2, MYH10, AHNAK, ECHS1, FASN, IGF2BP3, MYL6, EIF6, RPL29, DUT, BUB3
Column: 41467_2022_28287_MOESM6_ESM.xlsx-Supplementary_Data_3-Gene_Name
Caption: According to the SIFT tool**3**  Supplementary Data 3

Genes (822): EEF1A1, MRPL11, TACC3, RPLP0, SF3B2, PSMD11, PCBP2, CCT6A, TES, PGK1, TOP1, SEC16A, MAP7, RPLP2, RP9, RPN1, ATXN2L, MFAP1, PDHA1, UBA1, SF3A3, MEA1, PPA1, NUDC, CDC5L, PSMC1, RPL39, SPTAN1, RAN, SERBP1, RPL18A, IK, TPM4, PAK2, KHSRP, PAFAH1B3, PRMT1, UBXN1, SNRPE, TTN, IMMT, CALD1, HNRNPUL1, BYSL, TBCB, EPB41L2, PAWR, GADD45GIP1, KRT1, BTF3, FTSJ3, SNRPC, TUBA1B, KPNA6, PTMS, DPYSL5, RPL8, MCCC1, PLK1, TKT, UQCRFS1, FMR1, RPL38, TUBA1C, LBR, GPI, C1QBP, HSPD1, MPST, RPL34, RPS18, LRRC59, ILKAP, UBXN4, PRPS1, NOSIP, RPL23A, CCS, UBA52, PSMD4, VARS1, KRT10, RBM3, TMPO, CHMP4B, PPIL1, EPB41, SLC25A3, APEX1, CAPZA2, H2BC3, TOMM34, NAP1L1, LUC7L3, CDC42, RSRC2, BASP1, HNRNPUL2, RPS11, SRSF1, SNRNP70, GLUL, CYB5R3, PPIA, RPL19, CSRP2, MCM3, SMN1, CDK1, H1-2, RPS26, CKB, SERPINH1, RPS16, ABCF1, SOD1, YWHAZ, RPSA, LIMD2, H2AZ2, ARID1B, FAM32A, GRN, DYNLRB1, MRPL40, CSNK2A2, GSK3A, G3BP1, GSTP1, ATP5F1C, DBNL, PGM1, SLIRP, SART3, UBA2, RPS24, ATP5F1B, RPL7A, SEC61B, SPAG9, ATP1A1, CIRBP, SARNP, HINT1, SF3A1, CHERP, AK2, MSH6, RBM17, FKBP4, CAST, BUB3, EIF4G2, RPL9, ANXA1, EWSR1, EEF1B2, PEBP1, PCMT1, LMNA, RAB11FIP1, NUMA1, ZNF326, PDHB, FAM50A, LSR, EIF2AK2, DAZAP1, RRP9, EEF1A2, SF3B1, TOR1AIP1, DDX46, PRKDC, FAM133B, H3C1, RBBP7, NUFIP2, RPS19, PNPT1, DDX56, PDIA3, RPS3A, RAVER1, NUCLEOLIN, ZC3HAV1, YARS2, RPS25, MAT2A, PRDX5, LARP1, ACAA2, H2AC6, MAGED2, EIF1AX, HNRNPK, NUP93, DNAJC7, TRMT112, ACLY, RPL10A, KRT8, MCM7, HMGCS1, COX4I1, TRA2B, YRDC, IMPDH2, NUCKS1, G3BP2, SND1, CAP1, RPL17, PRDX6, RBM39, U2SURP, MRPL12, SRSF9, TCOF1, SRSF10, COX6B1, PCNP, CCDC124, CBR1, CAVIN1, CLINT1, GNB1L, CHCHD3, ILF3, HSPA9, XRCC1, RPL26, RPL4, KPNB1, ENSA, PPP2R5D, CD2AP, XRCC5, CFL2, PRDX2, PPM1G, MAPRE1, TUBB, ALYREF, ACACA, SUMO2, FEN1, RPS2, MYBBP1A, CIAPIN1, PIN1, SF1, RPL22, DDX39B, ELOB, SNRNP200, DSTN, ARHGDIA, IRF2BP2, PPP1CA, CSTF2, RBM28, DDX42, OLA1, MCM4, NUDT5, CLTA, RPL23, EIF3I, DHX15, VCP, SAE1, NOP56, CORO1B, ATP5MF, RPL29, DYNC1H1, CNN3, FECH, NDUFA2, EIF4G1, EEF1G, NUP153, POLR1C, RAB5C, SARS2, CCT4, ACTN4, ENO1, KARS1, BOLA2, ADAR, PRPF6, SRP14, AHNAK, DCTN2, ATP6V1G1, KIAA1143, SET, RRS1, PDCD5, SRP19, MSN, RRP12, PABPC4, PFAS, DBN1, ILF2, SSBP1, KIF2A, P4HB, DHX30, CBX3, C11orf98, RANBP1, YWHAQ, EIF3B, KPNA2, THRAP3, SFPQ, HNRNPL, EIF5A, PGAM5, MRPL14, DDX47, KRT18, RPL28, HP1BP3, COX5B, NAP1L4, EDF1, SPC24, ANLN, CSNK2A1, ATOX1, MARCKSL1, SUMO1, EIF4A3, NOP58, SRSF4, HNRNPAB, ITGB1, MYL12B, TAGLN2, RPS17, GLUD1, H4C1, DDX19B, FKBP3, BTF3L4, RPS10, RBM4, CALR, DYNC1I2, ELAC2, RPL24, H1-10, PRKCSH, HSPA4L, MAP2K4, CSDE1, VDAC2, NONO, MAP4, SUCLG1, RPLP1, ACO2, SLC25A1, CALU, PARP1, TJP2, GALNT2, PCCA, GART, PDIA4, ATP5PO, RACK1, ZC3H4, CCT5, ACIN1, VIM, ETFB, ENO2, TXLNG, ACTA1, PARK7, DDX21, LUC7L, TIMM8B, TUBB8, PTMA, SDHB, MATR3, ESYT1, TWF1, NOP2, LDHA, CPNE1, ALDH18A1, MRE11, NDUFS6, HMGB2, COASY, SH3GL1, VAPA, TCP1, EEF1E1, RPL27, RANGAP1, HNRNPH1, SDHA, PPP1R10, EIF6, HSPA5, PPP1R7, C1orf35, H2AC11, RPL37A, RPL5, ZMAT2, HLA-C, YWHAB, HNRNPF, PHGDH, IGF2BP3, U2AF1, EIF3G, HMGN2, PWP1, COX6C, HUWE1, CLTB, GAPDH, PPP1R12A, VAMP3, PNPO, ATAD3A, ACAT2, TBCA, GDI1, ALKBH5, SLC1A5, ADSS2, CWC15, TPT1, NUDT21, RPS7, MKI67, TIMM50, FLNA, PALLD, LARP7, SAMHD1, XRN2, H2BC9, FKBP5, HNRNPA2B1, SRRM2, PPIL4, SCRN1, EIF3A, NPM1, DDX17, RRP1B, COPE, PKM, HSPE1, PRMT5, NASP, GRPEL1, TALDO1, RBMX, HNRNPA1, TRIM28, KGD4, TPM3, RPS19BP1, EIF3D, GTPBP4, H1-0, RPS21, PSMA1, LASP1, CUL4B, MACROH2A1, SUPT6H, SNU13, SNRPA1, SHMT2, MCM2, SUB1, PRDX1, CSNK1D, CEP170, MPG, RUVBL2, STOML2, AIP, SPTBN1, PPP2R1A, TPI1, EIF5, RUVBL1, STIP1, RPL6, DHX9, UBAP2L, HMGB1, PPIB, ATXN2, TUBB4B, LUC7L2, RRP15, YBX1, TMSB10, KHDRBS1, COLGALT1, HNRNPR, LDHB, YBX3, CCDC50, RPL36, GNL1, STMN1, FRG1, TLN1, HSPA8, TUFM, HSPA6, ATP5F1A, IDH3B, DUT, MYH9, AFDN, CDK2, PRRC2C, RANBP3, SF3B3, NSFL1C, DKC1, PCBP1, RPS23, RPL10, YARS1, ATP5IF1, LETM1, RSL1D1, BAG2, USP5, STRAP, ANXA5, H3-7, GANAB, CCT7, HSP90B1, PCLAF, RPS28, PTBP1, ATP2A2, RPL3, RPS5, RPL18, PDLIM7, USP10, SNRNP27, ALDOA, PDIA6, APMAP, PDLIM1, CKAP5, PFN1, CCT8, HNRNPA0, MYL6, ZRANB2, HCFC1, ACTB, SEC22B, GATD3, SNW1, ANXA11, C9orf78, ZYX, ETFA, NUP98, BRIX1, H1-4, ATP5F1D, DEK, PDAP1, CAPZA1, VAMP8, MDC1, RPS12, DDX5, RAB1A, CDV3, PFKL, EIF4H, CSNK2B, PRDX3, RPL30, MCM6, AHCY, CCNB1, DSG2, RPS13, HIGD1A, FXR2, DPYSL2, ARL6IP4, MCCC2, SRP9, ALDH4A1, AKT1S1, ARRB2, FBL, RPS6, PABPC1, RPL7, TMED10, RPL35, KTN1, PYM1, NOP53, DDX18, GCN1, ATP6V1E1, GCLC, HNRNPC, HSPA1A, SRSF11, DDX3X, SNAP23, DIAPH1, SUMF2, HNRNPU, RPL35A, GSK3B, EEF2, ARPC4, SLC25A6, TRIR, TUBB2A, ACAT1, API5, SLC25A5, PPP1R14C, CLTC, PRPF19, ACAA1, PFDN2, SSB, CFL1, HSPH1, KRT2, CTNND1, NDUFS1, CAND1, UCHL1, MRPS12, RBM42, RPL13, RHOA, LRRC47, RPS15, NCBP1, FASN, CNP, PLS3, MRPL38, HSPA4, CNBP, FUBP3, PRP4K, DYNC1LI2, EIF4A1, RPS27L, PGAM1, NEDD8, NELFE, RPL15, RPS20, EPB41L3, EIF3C, PFKP, RPS3, MAP4K4, TMSB4X, RPL21, MRM2, PC, COX5A, PRPSAP2, RPL32, CPSF6, RBBP4, ANXA2, HDLBP, NDRG1, RPL31, CHCHD2, KRT19, PRRC2A, HSP90AB1, RPL36AL, FN3KRP, RPL12, RPS14, CKMT1A, ZNF706, TRA2A, RCC2, NUP214, WARS1, AKR7A2, ATP5PF, CCT2, RPS15A, RPS27A, RPS4X, GSPT1, RCN1, PSMD2, CHID1, CHTOP, CACYBP, BCLAF1, VDAC1, SRSF7, CDC37, SRSF3, YWHAH, UBQLN4, MRPL46, YWHAE, HNRNPA3, FRMD4A, NME2, CTNNA1, ATP5ME, ERH, MYH10, SRRM1, HNRNPM, MRTO4, CKAP4, EZR, FARSA, NHP2, FAU, RPS27, TXN, RPS8, APRT, PFDN1, SRSF2, TARDBP, ARGLU1, JPT1, APOL2, RBM14, PA2G4, FUBP1, RPL27A, CTTN, SRSF6, POLDIP3, RPS9, PSME3, ATP5PD, SMNDC1, TRMT1, SNIP1, HAGH, RPL14, MDH2, EIF4B, MRPS26, ENAH, IGF2BP1, AIFM1, MAPK3, EXOSC6, PIN4, PPP1R14B, XRCC6, CCT3, OAS1, GDI2, ADRM1, MRPL45, LMNB1, SRSF5, MIF, TECR, SREK1IP1, U2AF2, HYOU1, MXRA7, MRPS11, SNAP29, RPL13A, PAICS, IRS4, TMA16, ECHS1, KRT9, RPL11, COX6A1, EBNA1BP2, LTV1, PHF6, GMPS, IRGQ, EIF4G3, MTHFD1, RTCB, EEF1D, HSP90AA1, HSD17B10, RBM10
Column: 41467_2022_28287_MOESM10_ESM.xlsx-Supplementary_Data_7-Proteins_Detected_in_N_protein_mutant_and_wildtype_AP-MS
Caption: (cells transfected with the plasmid vector without N gene) affinity mass spectrometry (Supplementary Data **7**)  Supplementary Data 7

Genes (127): RPL11, CSNK1D, RPL23A, RBM39, HNRNPH1, RPS3, NONO, PHF6, ATP5F1C, DDX47, RPL32, MRPS11, RPS19BP1, TAGLN2, RPS13, RPL31, PCMT1, RPL37A, DDX3X, MCM3, RPS18, ALKBH5, CSRP2, RPS4X, ATP5F1A, KRT2, SNRNP27, H4C1, PPIB, RPS14, RPL9, RPSA, HNRNPM, FAM32A, H1-10, RPS5, DDX17, RPS17, RPL27A, RPS20, U2AF2, PARP1, PTBP1, FRG1, RBM42, IRF2BP2, SRP9, THRAP3, RPS27A, HNRNPU, KRT10, RPS25, RPLP2, HNRNPA3, TUFM, RPS19, HNRNPA2B1, DEK, HNRNPL, GAPDH, DAZAP1, KRT1, ACACA, KRT8, TOP1, LUC7L3, RPL3, DDX5, RPL22, FUBP3, FAU, H1-0, KRT9, PC, KRT19, RBM14, PARK7, RPS7, SRSF3, RPS16, RPS28, MIF, RRP1B, DDX18, RPL30, RCC2, FBL, HNRNPUL2, RPL38, PCBP1, MYH9, RPS3A, ALDOA, TXN, KRT18, RPL10, HNRNPK, LUC7L2, CNBP, MPG, RPS6, ERH, PRDX1, MCCC2, SERBP1, RPL12, DSTN, ATOX1, ENO1, SUB1, EIF1AX, RPS2, RPL21, SF1, SRP14, PKM, MRPS12, RPS24, BCLAF1, RPS15A, ATP5PO, SFPQ, RPS11, RPL23, FKBP3, MCCC1, PPIA
Column: 41467_2022_28287_MOESM10_ESM.xlsx-Supplementary_Data_7-Proteins_Detected_in_Mock_AP-MS
Caption: (cells transfected with the plasmid vector without N gene) affinity mass spectrometry (Supplementary Data **7**)  Supplementary Data 7

Genes (1522): RPS12, ESYT1, GALNT2, DCAKD, AHNAK, PIN1, PACSIN2, ADD3, RBBP8, PHF5A, HMGA2, RAB7A, RPS29, ZFR, SRSF6, SART1, RFC5, CZIB, DNAAF5, PA2G4, CHMP2A, NUDCD2, CIRBP, PPME1, SEC24B, PDHA1, MBOAT7, PALM2AKAP2, WARS1, SBDS, SRPRB, CNPY4, IPO7, SRRM1, UPP1, UCHL1, CBX1, CDK9, DDX39B, RPL7L1, NOP58, GATD3, YARS1, SYAP1, CUL4B, ADSS2, CNOT3, ARID1B, MLEC, DNAJC19, ABI2, GPRC5A, GRN, RWDD1, OAS1, CAPZB, SCRIB, YTHDF3, UROD, MRPL11, CCT5, AFG3L2, GALK1, CHCHD3, HINT2, OPTN, GNLY, PPA2, PTPN11, DCTPP1, MXRA7, VAPA, EIF5B, TOMM20, MICOS10, PSMD11, TP53, SPAG9, FKBP10, MAN2B1, LDHB, MAP2K2, NUP155, SRRT, ATXN2, ZC3H4, MRPS34, RAC1, COPS2, PSPC1, LSR, MTHFD1, MYO6, WASF2, UBA3, PFDN4, TARS2, MAT2B, FARSB, CCT4, SERPINB1, PARVG, PPP5C, U2SURP, MOB4, CDC42EP4, CBX3, NUDT5, DDX21, RPL26L1, MAGOHB, HDLBP, VAMP2, TJAP1, H3-7, YWHAG, DHX9, ARL3, HAX1, RACGAP1, CLIC1, YARS2, RRBP1, CCNB1, TRAPPC3, GAA, ZPR1, PRPF8, RPL8, MAT2A, TMA16, KPNA6, KRR1, C8orf33, CNDP2, EEF1A2, ZFYVE16, GTPBP1, BID, NOP56, ANXA7, CALD1, PPP1R8, RABL6, FAM168B, API5, CAP1, POLR2B, ZC3H15, RBM10, CAPZA2, TPM1, RALY, ACIN1, HSD17B12, ANXA5, SH3GLB1, ATP6V1B2, ETFA, EXOSC6, NUP153, RBM7, RPL10A, PRPSAP2, FXR2, NAA50, TXNDC12, C1QBP, C6orf132, TST, CDK2, VPS35, PPM1F, HGS, NELFA, SF3A3, DLD, NMT1, LAP3, MAP1B, PRPF3, RUVBL2, SRSF11, LASP1, MATR3, DNAJB11, SOS1, NOP53, FKBP15, GNB1L, ARL6IP6, ACAT1, TFG, FXR1, PSMG1, SAE1, PITRM1, ZNF326, TOMM34, ACAT2, KARS1, RRP12, WDR70, SF3A2, LARS1, DNAJC8, CKB, SEC61G, RPF2, OSBPL8, PPP1R14C, RPS15, CHCHD1, NUP98, GOT1, APEX1, KPNA3, EIF4G1, TRAFD1, RRP15, KIF5B, PRKRIP1, DYNC1LI1, TAF8, EIF4G2, ACO2, CLINT1, PPP1R3A, CCT6A, PSMC3, MACROH2A1, HNRNPR, REPS1, RRM2, RHOA, EIF5, LIG1, RAB5C, PPIH, RARS1, COPA, DDX23, CORO1B, KIF2A, PYM1, FLYWCH2, CFAP36, SRP68, LARP6, SDHA, ZCCHC17, EIF4B, PEBP1, GSK3A, PCNA, DKC1, ZNF207, NPEPPS, F11R, TIMM8A, PFN2, PLRG1, STX4, SRM, CYC1, CCS, NHP2, ALDH2, SRSF7, CDKN2AIP, UBA2, THYN1, LRWD1, ATXN2L, NAP1L4, PITPNB, EIF3H, NAA10, PRDX2, AARS2, IARS2, MCM2, BTF3L4, ACSL4, HSPA9, KIAA1143, SEC16A, GTPBP4, PSMD1, RAN, PNPT1, H2AC21, VAT1, GON7, CCDC47, SNRPD3, SEC13, MPZ, PTGES3, HMGCS1, CEP170, LETM1, RBM25, CDC42, TUBB8, SNU13, CAP2, ANXA11, KIF4A, PSMC6, NUCLEOLIN, PLA2G6, CLPTM1, S100A11, MICB, VDAC1, YJU2, TOM1, POLDIP2, TRMT6, MAZ, CD2BP2, DDX50, EPB41L2, ATP6V1D, CPNE1, SMU1, ZRANB2, BUB3, SMARCC2, COMMD8, HMGB2, LSM5, SHMT2, DNAJA1, ACTR3, RPL35A, RSL1D1, QKI, G3BP1, SEC22B, EIF3F, ABRAXAS2, ARCN1, TJP1, MRPL12, PFDN2, PTDSS2, PPM1G, PDLIM1, CDV3, SNAP29, MACF1, UBE2V1, PPP1R7, OXSR1, PACSIN3, THOC3, STIP1, PHGDH, ADAR, HMOX2, NDC80, LMNA, MPP2, TTC9C, SPC24, MIF, PDCD6IP, HSF2BP, FKBP5, UQCRC2, CFDP1, MBD3, SMARCAD1, NDUFA7, CLNS1A, PPIL4, MIA3, PYCR2, SCRN1, ATR, ACAA2, TMX3, TIMM50, DDX39A, PFKP, SNRPA1, PLCG1, EXOSC10, PRRC2A, GINS4, AARS1, RPAP3, NUP107, EXOSC1, OXCT1, MTHFD2, RPLP1, CCDC137, SCO1, DDX56, MAPRE1, ACTL6A, HYPK, CLASP1, PPP1R10, SEC11A, CTTN, CAPNS1, RBBP7, ACADM, SUCLG1, HLA-C, MYG1, MPST, FAHD1, VPS4B, VRK1, NXF1, MDC1, EEF1D, FAM50A, SDF2L1, IRS4, TMEM109, CHERP, KHDRBS1, RPL15, MYBBP1A, TPD52L2, COX6C, ATP6V1A, PRSS3, ZC3HAV1, CMC1, RRP9, DDX24, PITPNA, ACO1, TALDO1, HMGN2, ACSL3, DDX42, LEMD3, TKT, IGF2BP3, WTAP, MRM2, MAP1S, GET3, ZCCHC8, SF3B5, FSCN1, HDGF, CDKN2A, NDUFB1, ATP2A2, FUBP1, RRS1, VBP1, EIF2B3, GCN1, RCN2, PPIF, HSPA4L, CLPP, RBM17, AK1, HINT1, DUSP3, POLR2M, PGK1, MAP4, LAMTOR1, WDR83OS, ACLY, PDHB, AP3D1, MDK, CXADR, PGM3, CRK, DLG1, BAG3, ARHGDIA, CIAPIN1, TOMM22, MRPL53, FASN, SND1, CNN3, GDI1, FKBP4, IRGQ, COLGALT1, ITGAM, IFT27, PDS5A, EXOC3, PPP4R2, SUMO1, DNPH1, GAPVD1, CKAP5, ABT1, UFD1, SEH1L, MRPL38, BRD2, CDC5L, PSMC2, YRDC, SORD, GLOD4, MRPL48, CPSF2, RAB1A, ATP5IF1, HSP90AA1, SNX5, CWC27, TOR1AIP1, ADK, SEC23IP, PEG10, LMAN1, TRIP12, PRKDC, RPL7A, HSP90AB1, HIRIP3, HSPE1-MOB4, FLVCR1, PAICS, IQGAP1, TUBB6, SNIP1, POLR2E, MTDH, SNRNP70, TARDBP, EMC10, RP9, CTNND1, PPP2R2A, GRWD1, SEC61B, NELFE, PDCD5, C11orf98, FRMD4A, DDRGK1, EIF2B5, PDRG1, NECAP1, STOML2, PCCA, GRPEL1, FECH, METTL2A, ELAC2, ENSA, IK, IPO9, MAVS, NUDCD3, PRDX3, ATP1A2, PALLD, SMC1A, CTNNB1, SLC12A2, PSMD2, ECHS1, THUMPD1, ANK3, NUP88, ZYX, DPP3, NARS1, ARPC4, HYI, TXLNG, AS3MT, ERC1, FEN1, KIF11, PSMG2, DTYMK, PDLIM3, GPKOW, WRNIP1, SERPINH1, CALU, SNRNP200, TRMT112, TSR1, PRPS2, PDLIM7, LGALS3BP, TPM4, SRSF1, PFN1, STIM1, PAIP1, DPYSL5, VAPB, GPHN, MSN, RPS8, EEF1B2, TUBB, NHERF1, CCDC43, KDM3B, ANXA1, IFIT3, PPP1CB, MARCKS, KLC3, GPS1, LSM14A, MRPS31, COX5B, BCAS2, SNRNP40, XRCC6, RANBP3, COX4I1, NDUFA3, GNB1, CYBA, XRCC5, ATF7IP, PRRC2C, DIP2B, HDDC2, EMC7, MAPK1, FARSA, PWP1, TUBB4B, IGBP1, AAMDC, RDX, TRMT1, EPB41, SSB, CETN2, HECTD1, RCN1, RSRC2, RAB34, CNOT12, SCAMP1, CAND1, CD2AP, CDC37, LARP4, RYR3, NECAP2, ESD, ALDH1B1, CPSF7, ADI1, EZR, PSMC5, TES, NOB1, MRPL13, PES1, SNX12, LTA4H, NCBP1, MCM7, HNRNPC, COPE, LRRFIP1, OTUB1, ANLN, ANXA6, CIAO2B, NUDC, NSA2, PFAS, HSP90B1, PPIL1, HEXB, SDHB, SUGP1, FLNA, POLE3, OGDH, CKS2, LYRM7, PROC, TECR, PSMD7, MBNL1, NCAPH, UQCRH, PNPO, NOP14, STAU1, UNC45A, GART, BTF3, CTNNA1, PKN2, LBR, CSTF2, DCTN3, SRSF5, PCBP2, GPI, CCT3, MRPL28, PELO, EIF3G, MRPS22, NRGN, DPM1, CHD4, LARP1, P4HA1, MPZL1, TSFM, YWHAE, ILKAP, IMPDH2, DDX54, TJP2, NCOA4, IARS1, VPS26A, SF3B3, TBC1D10B, TPT1, MEA1, CCT8, DHX15, UBE2L6, ETFB, PQBP1, RANBP2, TCEAL1, NSFL1C, ABCF2, RPL14, DNAJB1, CPD, MARCKSL1, CORO1C, YAP1, WNK1, PSMD9, IDH3B, GIPC1, ALDH4A1, MRPL40, PAFAH1B2, ELOVL5, SCAMP3, SRP19, SOD1, EBNA1BP2, DNM1L, NSDHL, NUDT9, SPCS2, CAT, NAT10, ABCF1, GMNN, PSMD3, AGPS, RPL5, NDUFB2, RUVBL1, PRPF38A, DUT, NUDT21, CRKL, ATP6V1E1, KRT17, SSR4, SMNDC1, LIMD2, TXNDC17, G3BP2, DYNC1LI2, CMPK1, LRRC59, SMARCE1, AHCY, PTPN4, TTN, LDHA, TPR, GNB2, CHMP5, CNP, NDUFAF2, EIF4E, RPL4, EMG1, POGLUT3, RPA1, COPRS, S100A13, DCTN2, UBAP2L, TNRC18, TMSB10, PAK4, VTA1, PPP1CA, SART3, PRPF19, EEF1G, SNRPC, MKI67, PPP2R5D, DBN1, TPP2, NDUFB10, HSPH1, OLA1, SFN, EIF6, CCT2, AAK1, PRDX6, CCDC6, MRE11, AFDN, RCC1, ASPH, LMNB1, FABP5, TP53RK, TRUB1, TSSC4, ZNF787, NKRF, DSG2, SRP54, MTPN, PDCD2L, DR1, ARPP19, EIF4A1, CWC15, RAB13, CLPB, SPTBN1, SRSF9, LRCH2, RPL34, BCAP31, EDC4, CLTA, CAMLG, PGD, PKN1, TBCB, ZNF706, YBX3, USO1, PRMT5, TMA7, MYH10, CC2D1A, METAP1, SUGT1, IFITM1, CFAP47, ARFGAP3, CCT7, ATP5PF, SRRM2, SFXN1, KIF2B, LONP1, MTA2, MSH6, CBR1, LSM3, ZMAT2, CLDN18, SSBP1, NUCKS1, KGD4, COA4, RPL7, PATL1, TLE3, CANX, PREX1, CHID1, YLPM1, WBP11, GCLC, SUMF2, MYL6, ILF3, BRIX1, MPI, CAD, SUPT5H, CADM1, TACC3, TRA2B, ELOB, DHX36, PPWD1, DAXX, RPA2, PDHX, DCD, CSRP1, IDE, GORASP2, SNX9, LUC7L, TWF1, HS1BP3, OAT, KRT5, RPL36, ETF1, HYOU1, TMSB4X, GSTO1, DYNC1I2, NIP7, TBL2, RTCB, VARS1, STMN2, HSD17B10, BAG2, VIM, TBCA, HP1BP3, PLS3, RPL29, MRPL33, NOP16, YIF1B, TCP1, UBXN1, OGFR, CPSF3, PSAT1, SH3GL1, RPS6KA3, NIPSNAP1, EIF3E, NHLRC2, INIP, TRIM25, NFU1, RNF40, SRSF2, SPTAN1, PAWR, ARLN, SNRPA, TPD52, PRPF40A, PUS7, NIPSNAP2, TRAP1, KTN1, TOMM5, PAK2, CLTC, PEF1, PTK7, PMPCB, AKR1A1, RANGAP1, SCAMP2, TRIM28, EEF2, ADPRS, MAPK3, FOXK1, AKR7A2, COPS8, OGT, AMFR, FAM168A, RPL27, SNRPD2, H1-3, PPP2R1A, SREK1IP1, TIGAR, MRPL24, PPP1R14B, PRPF6, QTRT1, ATP5F1D, LLPH, HSPA8, MAP2K4, UBXN4, DDB1, CD99L2, ALDH18A1, TCEA1, NEDD1, PDIA4, UQCRC1, GNG5, CSNK2A2, YBX1, SOAT1, GMPS, ACP1, UBA1, AURKAIP1, IDH3A, FLNB, SDF2, PCLAF, SLC1A5, GTPBP8, ABCE1, SF3B1, NDUFB6, YWHAZ, SFT2D3, BCKDHA, PRKCSH, LMNB2, PTGFRN, HIGD1A, HMGN4, SDCBP, MRPS14, ARFIP1, MMGT1, DHX16, PSME3, PLOD1, DLAT, TARS1, ILF2, BZW1, RBBP4, CSNK2B, RBM15, BLVRB, LARP7, MRPS6, NT5C3B, CCAR2, HARS1, NME8, NOC3L, UGGT1, WWC2, CCDC86, LAMTOR5, EIF3D, EMC4, RPS21, PLD3, LRRC47, TIMM8B, NSUN2, SLC25A1, MRPS35, TMX1, KPNB1, GANAB, TCERG1, ANXA3, SNRPF, SHTN1, LMBRD1, PRDX5, MTERF1, MRPS26, ERP44, SNAP23, DDI2, GRHPR, CLIC4, REEP5, HAGH, AIP, CSTF2T, OCLN, UBE2M, TMED10, STAT1, RPL19, RAB11FIP1, PRP4K, SAP18, AATF, PSMF1, C1orf35, MCM4, NDUFV1, MRPL45, NOL6, IMMT, RBM8A, FIP1L1, YWHAQ, ELOC, AHCYL1, XRN2, POLDIP3, ZNF711, RPL6, NDRG1, NUP35, POR, RBM33, HMGB1, EIF2AK2, RPL13, MESD, MDH2, RAB10, BZW2, SF3B2, CARHSP1, MCM6, RBX1, HDDC3, SMCHD1, ERP29, CFL2, CAST, IRF2BPL, GOSR1, EPRS1, COX5A, GIT1, CEP41, NTMT1, NDUFS6, GSK3B, EPN1, KCTD12, SNW1, EIF4EBP1, RPL18A, SCO2, ALDH7A1, POLR1C, EXOSC3, ADD1, APMAP, IFI16, NAA20, SLC25A5, CALR, RPL35, ARID1A, TXNL1, AKT1S1, TRA2A, PSMD12, STAMBP, EIF3K, ANP32E, CS, RAVER1, EIF3I, NUP93, NNT, PSMC1, CARM1, CSDE1, PAFAH1B3, PPP1R12A, RPS27L, GCLM, TUBB2A, PIN4, GTF2F1, TIMM44, PGM1, DIAPH1, HUWE1, RPS23, PLP2, ZCCHC3, CHMP4B, RRP8, MAP7, ATP6V1H, SNX27, KPNA2, IGF2BP1, EDC3, NUP133, NOP2, CBL, NANS, CDK16, CCDC22, COX6A1, YWHAH, CCDC50, SPZ1, UQCRB, ENAH, ENO2, HNRNPH3, PUM1, MAP2, PIR, EIF3L, RPS27, RNASEH2A, DDA1, FTSJ3, GLUL, U2AF1, ARL2BP, PDCD2, TPI1, AK2, SUPT4H1, KLC4, ANXA4, DRG1, NUMA1, GDI2, ITGB1, MTHFS, HMGN3, GSTP1, PDCD10, RPN1, SEPHS1, BYSL, PRMT1, ADSL, NASP, RPS9, USP5, SMG9, UBE2D3, TACC2, CPPED1, PPP1R11, H1-2, C9orf78, PSMD6, MRPL46, ACTN4, NTPCR, SNX6, CCDC124, FDPS, VDAC2, ARHGEF1, CACYBP, UBLCP1, COX6B1, ACAA1, DDAH1, ARHGEF5, SAMHD1, BLVRA, HNRNPUL1, RBM3, TUBB4A, PGAM5, EIF3A, GIGYF2, ISYNA1, CASP3, APOL2, NUFIP2, MCM5, GNAI2, FMR1, AIMP1, RPL18, AIFM1, DHCR7, EFTUD2, HNRNPA1, TAP1, TUBB2B, LZTFL1, ATIC, DDOST, EGLN1, MRPL2, SLIRP, HEXIM1, HLA-B, TBCE, CD8B, CASC3, MFAP1, ACTR1A, HSPD1, HNRNPA0, STUB1, HSD17B4, HSPE1, ACTR2, PDLIM5, STX7, KHSRP, LIN7C, CYB5R3, PCNP, MTG1, TDRD9, RNPS1, DARS1, GNL1, RNF214, HSPA4, NAP1L1, OCIAD1, BORCS6, EIF2S1, RBM26, EIF2A, UBA52, IWS1, TLN1, AHSA1, DSP, TFRC, SLC25A11, PLIN3, BASP1, SNX2, NDUFA9, NAA15, RACK1, YTHDC2, TIA1, CTSZ, PKD1L3, KLC2, VAMP8, APPL2, COPS3, CAPZA1, VAMP3, SLK, NDUFA5, EIF3J, UPF1, YIPF5, JPT1, TRIR, SUGP2, UBA5, RFC3, VCP, ADRM1, RPL24, STMN1, OST4, APPL1, MCMBP, ITPR2, PABPN1, FN3KRP, KPNA1, SUCLG2, FLII, SETD3, LTV1, CAVIN1, STRAP, PTMS, RPRD1A, NDUFS3, PLK1, MRPS9, APRT, DDX6, TMOD3, CNPY3, HADHB, ESF1, CDK5, PFDN1, G6PD, PSMA1, PANK2, SARNP, SNX3, ARL6IP4, MAGED2, NCAPD2, DLGAP5, CKAP4, SF3A1, EDF1, EIF4G3, STT3A, ARGLU1, HNRNPF, PRDX4, PPA1, HK1, SAFB, COASY, RAB14, HNRNPAB, MOV10, ARHGEF2, HSPA5, USP10, NSF, PNO1, ZNF512, USP14, RANBP1, ZNRF2, MAPK1IP1L, RAB5B, NUP50, RER1, TRIP13, RAB5A, NAMPT, MRPL14, PTMA, APEH, NUP214, NPM1, RPL28, CPSF6, PFDN6, CLTB, SSR3, PDCD11, ATP5F1B, DNAJC7, SZRD1, P4HB, EIF3B, COPB1, MRTO4, RBM28, ARPC3, EMD, FDXR, SNRPE, PDAP1, PDIA6, SARS2, SUPT6H, DDX46, SRSF4, PRAF2, AP3S1, PRPF38B, SLC25A3, EIF4H, CUL3, NAPA, ATP5PD, KIFC1, GNS, PFKL, DDX19A, MRPL32, DHX30, HCFC1, CHTOP, GNL3, COA3, NT5DC2, H1-4, PSMC4, LSG1, TSTD1, CERS2, PAPSS2, ATP1A1, METTL1, TIMM10, PHPT1, GADD45GIP1, HSPB1, RHOG, EIF4A3, GOLIM4, NDUFS1, SMC3, IBA57, NOSIP, VPS4A, NDUFS5, EP300, PHB1, AK3, TXLNA, BABAM1, ATP5ME, EWSR1, DYNC1H1, XRCC1, SKIC8, PMPCA, UBE2O, PSMD4, NDUFA2, OSBP
Column: 41467_2022_28287_MOESM5_ESM.xlsx-Supplementary_Data_2A-Unnamed_6
Caption: According to the SIFT tool37, a substitution at position **2**  Supplementary Data 2

Genes (145): MCCC2, NONO, PARP1, TXN, PC, SNRNP27, DDX52, ATP5F1A, DDX17, ELAVL1, FUBP3, NOL7, RPS3, RPS24, FAM32A, RBM14, DDX5, KRT9, MCM3, TAGLN2, DSTN, KRT6B, RPL11, RPL38, RPS14, MCCC1, SRP14, U2AF2, HNRNPL, RPS2, HMGA1, RPS4X, PCBP1, PTRH1, PCMT1, PPIA, ATOX1, RPS5, FKBP3, PTBP1, FSAF1, HNRNPH1, RPS19, RPS25, BCLAF1, CNBP, KRT16, KRT2, HNRNPM, FBL, ATP5PO, RPS16, RPS19BP1, CSNK1D, PHF6, H4C1, RBM42, KRT19, GAPDH, HPRT1, ATP5F1C, CSRP2, RPS13, RPS6, RPS17, BOLA2, KRT8, SF1, ALDOA, H1-10, ELOF1, RBM39, PARK7, HNRNPA2B1, DDX47, FAU, SFPQ, RPL21, KRT10, MPG, IRF2BP2, LUC7L3, RPS15A, ALKBH5, RPS11, SLC25A6, RPL27A, PPIB, RPS18, LUC7L2, PRDX1, RPL23, MYH9, ENO1, ERH, RPS7, RPS27A, SRP9, RPSA, THRAP3, TOP1, SUB1, RPL3, NUSAP1, NUDT16L1, HNRNPU, SERBP1, PKM, KRT14, RPL9, DEK, RCC2, RPL37A, RPL12, MRPS12, ENO3, TUFM, H1-0, RRP1B, RPLP2, FRG1, KRT1, RPL30, KRT18, RPL22, PAK1IP1, RPL31, DAZAP1, RPL13A, HNRNPK, CFL1, RPL23A, RPL10, SRSF3, RPS28, ACACA, HNRNPA3, RPUSD3, MRPS11, RPL32, MIF, RPS20, DDX18, RPS3A, MRPL34
Column: 41467_2022_28287_MOESM5_ESM.xlsx-Supplementary_Data_2B-Unnamed_6
Caption: According to the SIFT tool37, a substitution at position **2**  Supplementary Data 2

Paper: PMC8807822
